Paper: PMC11031761
Gene lists read by software from the paper's tables and supplementary files (Rummagene). Names were converted to human gene symbols, whatever the organism studied; row order is not kept.

Column: main.nxml-Table_1-Gene_symbol
Genes (10): ACADS NRIP1 ALAS1 GRM8 CRHR2 C3orf70 LGR4 GRIA2 POC1B MYH7B

Column: mmc2.pdf-1-Unnamed_0
Genes (71): ACTN2 BIRC6 OR5K3 ATXN7 AFTPH HOOK1 SLC5A6 HJV HADHB OR1C1 ADCY3 KCNK2 PASK PIK3C2B DARS1 ALAS1 CDC42BPA PLCD1 CD101 PRDM16 DOCK7 NME6 IL23R AGXT CATIP ALPL DYNC2LI1 PADI1 ACTR1B DFFB MEGF6 KIF26B ARHGAP30 VPS13D EGR4 XIRP2 SUCO BCL11A APOB MACF1 WDR35 LYST PDE11A LANCL1 HSPG2 OR10R2 CFH EPRS1 CADPS COL6A3 FLVCR1 PYHIN1 NES HLX PRXL2B AOX1 C1orf167 TOR3A NOS1AP DNAH14 SMG7 MROH2A SLC22A13 CCDC30 SELL C1orf146 OBSCN FANCL INSRR SUCLG2 MRPL9

Column: mmc2.pdf-2-SENP7
Genes (79): SLC7A14 ARHGAP31 CFAP97 MAML3 CUL9 ZFAND1 POLK GPR156 ZFHX4 WFS1 PRMT9 RSPH4A LRP2BP FNIP1 HTT GRM8 TULP4 GRIA2 GPR78 BTBD9 DNAH8 CPLANE1 ABCB5 USP42 HLTF SH3RF1 CHPF2 SLC26A1 PBK AMPH PCDHGB2 UMPS SPARCL1 ICE1 TMEM128 ERICH6 CRHR2 RANBP17 DPYSL3 ZSWIM6 BMP2K AHRR HHIP C3orf70 ADAM7 ZNF80 LRBA TMEM154 ADAM28 SCRG1 RRAGD ELMOD2 ORAI2 AP4M1 COL6A5 GMPS SLC22A16 SYNE1 SEMA5B NEK1 ABCB8 VARS2 SLF1 USP13 P4HA2 CHLSN PKD1L1 ZSCAN21 FAM53A PPIC TRIO ANKRD31 STXBP5 FBN2 AOC1 ANK2 HNRNPDL ZNF117 MAST4

Column: mmc2.pdf-3-ZFPM2
Genes (77): BLTP3B PCNX3 TBATA OR10S1 MYBPC3 RNASE11 LRRC63 PSIP1 SRGAP1 FAT3 GNS RIC1 ATG2A HDAC7 UHRF2 KLRC3 DPH7 ARHGEF25 PRUNE2 PHYHD1 GALNT12 LGR4 OR10G7 HAUS6 TBC1D2 ZNF707 MED13L OR9Q2 PDE3A PLEKHB1 TBC1D30 KDM4E TTC6 OAS1 TAS2R20 OSBPL8 SART1 MPDZ TMEM80 ARPC5L OR5W2 TTF1 SHB KANK1 TPCN2 EEIG1 SFMBT2 NOL8 FBXW4 ACACB BEST1 LRP5 PAX6 ERCC6L2 PGR OTOG KNDC1 OR5D18 ASIC1 ACADS RASSF7 KLHL28 DCDC1 ACCS SIGIRR SLC27A4 BNC2 FBP2 CDH23 PARP2 TMEM8B ELP4 MMP13 POC1B RBP3 PPA1 C9orf72

Column: mmc2.pdf-4-NEMF
Genes (74): ATP2C2 SBNO2 CEP131 ERCC4 SLC38A10 WWP2 MMP28 SH2D7 TLN2 BDKRB1 C16orf96 SALL3 SOX9 RIT2 MAP2K1 NR2E3 GEMIN4 RABEP2 PLEKHH1 PTPRS KLHL10 DNAH17 GLG1 ZNF821 DUOX2 EMC4 METTL16 RIPOR1 MYCBPAP PACS2 CDC27 CNTROB OR1G1 ADAMTSL3 ATXN2L MYO19 NUSAP1 FKBP8 IGDCC4 SAV1 ANGPTL4 DNAI2 AMN WNK4 RPL3L CCDC40 VPS39 ADCY7 VPS13C ITGAL ZSCAN29 NCOR1 THSD4 SRCAP ABCC3 KNL1 RETREG3 FMN1 CEP295NL PPL PIGQ IGFALS GPRC5C C16orf95 JPH3 C19orf44 GAMT ITFG1 CD300LF TLE3 CHST9 BHLHA9 MRPL4 GGA2

Column: mmc2.pdf-5-NDUFA13
Genes (51): FFAR2 WDR62 HAS1 MYH7B CEACAM5 EZHIP SARS2 DCAF12L1 MYH9 ZNF154 WDR44 SLC5A4 STK35 UBL4A SIX5 TRPM2 SNX21 SLC16A8 GTSE1 NFKBIB CELSR1 PAK4 RHBDD3 BAIAP2L2 HSPA12B IL17RA GRAMD1A OFD1 NRIP1 CRX SULF2 CCDC8 SLX4IP RDH13 IL2RB TFIP11 PFKL C21orf58 CECR2 SPATA2 LAIR1 BPI BCL2L1 SIGLEC1 SLC25A18 DMD ZNF628 NECAB3 CABIN1 ZNF468 RRBP1

Column: mmc2.pdf-7-Gene_symbol
Genes (5): WDR45B ATG7 FAM216B HBD LILRB3

Column: mmc2.pdf-8-Gene_symbol
Genes (5): CEACAM20 TEX44 AQP1 CRIP3 TEX15
